Source: Rummagene, which extracts columns of genes from supplementary tables. Genes are given as human symbols even where the study used another organism, and not in the table's order.

Genes (12): CITED1 CREB5 CTNNA2 DLK1 EMP1 EXT1 ID4 KLF10 NFATC2 NRK SLIT2 WT1
Column: szae078_suppl_supplementary_figures_1-9_tables_1.pdf-1-Unnamed_0

Paper: PMC11832275
